Paper: PMC5844516
Source: Rummagene, which extracts columns of genes from supplementary tables. Genes are given as human symbols even where the study used another organism, and not in the table's order.

Column: pone.0190184.s004.xlsx-Hoja1-Gene
Caption: at least 10% of the pigs carrying the alternative allele in the corresponding backcrosses (**S3 Table**)  List of candidate SNPs.SNPs selected from those SNPs identified in parallel RNA-Seq studies within positional and functional candidate genes.(XLSX)  Click here for additional data file
Genes (13): BMP6, CASP9, CCNY, CDC42, COL14A1, CSF1, DHCR7, DSP, MEN1, MFN2, NEU3, PDE10A, VEGFB
